Paper: PMC6694742
Gene lists read by software from the paper's tables and supplementary files (Rummagene). Names were converted to human gene symbols, whatever the organism studied; row order is not kept.

Column: Table_1.xlsx-Sheet1-Unnamed_7
Caption: obtained, including 176 cleavage sites for μ-calpain and 256 cleavage sites for m-calpain ( **Table S1**)  From the literature and public data resources, we totally curated 442 experimentally identified calpain cleavage sites in 169 proteins, which contained 176 µ-calpain cleavage sites and 256 m-calpain cleavage sites  Click here for additional data file
Genes (101): OGG1 CAPN1 FLG2 GAD2 BAX SPTBN1 SLC6A3 SPTAN1 MIP GAD1 BID RB1 SAG KIDINS220 GRM1 ANXA1 CAVIN1 RHOA FERMT3 IGBP1 PHKG1 ATG5 CRYBA4 IGFBP4 PTPRN ACAN KRT18 TNNT3 RYR1 TLN1 PTK2 HBB COPB1 ACTA2 HBA1 PRKCA IGFBP3 FLNA PARP1 AMPD3 AMPH MYC USP1 BCL2L1 FLNC PXN EZR PLCB1 RAD21 CRYBB3 ACTB ITGB3 NFKBIA TH PDLIM1 NEFM PTBP1 ITGB2 IL1A RCAN1 ATP2B3 PRDX2 KRT8 CDKN2D AMPD1 ITGB7 ATXN3 ACTN1 NF2 AIMP1 MBP SMN1 MET CRYBA1 CRYBB2 FCGR2A CRYBB1 FZD7 DMD TOP1 ATP2B2 HTT IGFBP2 RARS1 SNCA MEF2D EGFR MYO5A ITGB1 BCL2 IGFBP5 PDE1A CASP7 CASP14 SPTB VWF SLC8A3 CPEB3 CASP9 PPP3CA MCL1
